Source: Rummagene, which extracts columns of genes from supplementary tables. Genes are given as human symbols even where the study used another organism, and not in the table's order.

Genes (160): ACVR1, AHNAK, AKR1C1, ANXA11, ANXA6, AP1B1, APOE, APP, APPBP2, AR, ATF7IP, ATM, B2M, BAG1, BCL2, BCL2L11, BCL6, BMPR2, BNIP3, BNIP3L, BSG, CAV1, CCL3, CCL4, CCL5, CD36, CDK6, CHI3L1, COL17A1, COPB1, CREB1, CSF1, CSNK1D, CSNK2A2, CTF1, CTSD, CXCL8, DAPK1, DCN, DES, DNAJA1, DNAJB1, DST, EIF3A, EIF3G, EIF3H, ELMO1, ERBIN, ESR1, EXT2, FABP4, FBLN1, FCGRT, FGF2, FKBP8, FTL, FYN, GPC1, GSN, GSTM1, H2AC18, HCK, HDAC9, HLA-G, HMOX1, HNRNPU, HSF1, HSPA1A, IFNG, IL10, IL10RA, IL2, IL4, IL5, IL6, IL7, IRF9, JUND, KCNAB1, LIPE, LRP1, MED10, MOAP1, MORF4L2, MX1, NCOA3, NDN, NFIB, NR2F6, NR3C1, NR4A1, NSD1, ONECUT1, PBX1, PDGFB, PER1, PGM1, PIAS1, PITPNA, PLAUR, POU2F1, PPM1B, PPP1CB, PPP3CA, PRPF40A, PTEN, PTP4A2, PTPRS, PXN, RARA, RBPMS, RCAN1, RELN, RGPD5, RGS2, RIOK3, RNPS1, RUSC2, S100A11, S100A8, S100A9, S100B, SAP18, SELENBP1, SERPINE1, SF1, SHBG, SHC1, SMAD3, SMAD4, SMAD5, SMARCD1, SMURF1, SNRPN, SNURF, SPEN, SPRY1, SRC, SREBF2, SRSF1, STAT1, STAT5A, TGFB1I1, TLE1, TNF, TNFRSF1A, TNPO1, TP53, TP53BP2, TSC22D1, TSG101, TYK2, UBE2H, VAV1, VCL, VEGFA, VEGFB, XPOT, ZBTB16, ZFYVE9
Column: 1471-2164-10-13-S1.doc-2-Gene_A
Caption: of patients (PT) that have been analyzed in this study are reported in Table **1**  Additional file 1Additional Tables. Tables included in this file include primer sequences used for the qRT-PCR, the list of common differentially expressed genes in coronary and carotid atherosclerotic samples (human "atherogenes") and the list of interacting elements for the visualization of the network in Figure 4a  Click here for file

Genes (178): ABCC3, ACVR1, AGER, AKR1C1, ANXA6, AP1B1, APOE, APP, APPBP2, AR, ARF6, ATF7IP, ATM, B2M, BAG1, BCL2, BNIP3, BNIP3L, C2, CAV1, CAV2, CCL3, CCL4, CCL5, CDK6, CHI3L1, CLPTM1, COL14A1, COL17A1, COPB1, CREB1, CSNK1D, CSNK2A2, CTSD, CXCL8, DLG1, DNAJB1, DST, EIF3A, EIF3E, EIF3G, EIF3H, ERBIN, ESR1, EXT2, FABP4, FBL, FBLN1, FCGRT, FGF2, FKBP8, FMNL1, FOSL2, FTL, FYN, GOLGA2, GPC1, GPNMB, GRN, GSN, GSTM1, H2AC18, H2BC21, HCK, HDAC9, HLA-G, HMOX1, HSD17B10, HSF1, HSPA1A, ICOSLG, ID4, IFNG, IGF2R, IL10, IL10RA, IL5, IL6, ITGB4, ITPR1, JUND, KLF2, KNL1, KRT14, LRP1, LY6E, MED10, MGAT1, MMP11, MOAP1, MORF4L2, MPZL1, MTR, MVP, MX1, NCOA3, NDN, NFIC, NR1H3, NR2F6, NR3C1, NR4A1, NTRK2, NUCB2, PDGFB, PER1, PER2, PGM1, PIAS1, PLAUR, PLTP, POLR2E, POU2F1, PPM1B, PPP1R10, PPP1R12A, PPP1R15B, PPP1R3B, PPP1R8, PPP2R5A, PPP3CA, PRPF40A, PTP4A1, PTPRD, RAB1B, RANBP2, RARA, RBPMS, RELN, RGS19, RGS2, RPS11, S100A11, S100A8, S100A9, S100B, SDC4, SELENBP1, SERPINE1, SERPINH1, SHBG, SHC1, SIRPA, SMAD3, SMAD4, SMARCD1, SMURF1, SPTBN1, SRC, SREBF2, SRRM2, SRSF11, STAM, STAT1, STAT2, STAT5A, TAF7, TGFB1I1, TLE1, TMEM33, TNF, TNFRSF1A, TNPO1, TP53, TP53BP2, TRAF1, TRPC4AP, TSG101, TXN, TYK2, UBE2H, VAV1, VCL, VEGFA, VEGFB, XPOT, YLPM1, ZBTB16
Column: 1471-2164-10-13-S1.doc-2-Gene_B

Paper: PMC2654039
